Paper: PMC13735083
Source: Rummagene, which extracts columns of genes from supplementary tables. Genes are given as human symbols even where the study used another organism, and not in the table's order.

Column: v1.xml-Table_2-Gene
Genes (10): LDB3 MYBPC3 MYH6 MYH7 NEXN OBSCN PRDM16 RBM20 SCN5A TTN
